Gene lists read by software from the paper's tables and supplementary files (Rummagene). Names were converted to human gene symbols, whatever the organism studied; row order is not kept.

Genes (78): ATP8B3 CASP9 CD55 CPT1A CREB1 CXCL2 CYSLTR2 DCTN2 DEFB134 DYNC1I2 EBF1 EIF3K F2R F2RL2 GNG2 GNG8 HK2 IL1R2 KALRN KCNJ10 KCNQ3 KISS1 LAT MAFF MAP2K1 MCFD2 MED21 NDUFS8 NELFA NEU4 NUP133 PAPSS2 POLE2 POLR2G POLR3H POM121 PPP2R5B PRKAR1A PRKCA PRKN PSMA3 PSMC4 PSMC5 PSMD10 PSMD5 PSME1 PSME4 PTGDR2 PVR RAMP1 RAPGEF1 RPA3 RPL29 RPL31 RPL39 RPL7A RPS12 RPS13 RPS27A RPS6KB2 SEC11A SF3B2 SGSH SLC26A6 SMC1A SRC SRGAP3 SRSF7 STAM SUN2 TAF5 THEM4 TLR3 UBA52 UBE2N UBE2T UPF3B WWTR1
Column: pone.0123047.s007.xlsx-Table_S6_C2_CPREACTOME_trt_5_--Unnamed_112

Genes (74): ACKR1 ATP8B4 CBL CPT1B CRTAM CXCL3 DCTN3 DEFB135 DYNLL1 EGFR EIF4A1 F2RL1 F2RL3 GNG3 GNGT1 GPR55 HK3 IL1RAP KCNJ12 KISS1 KISS1R LCK MAFG MAP2K2 MED22 MGAT1 NDUFV1 NECTIN1 NELFA NUP153 OCRL PDIA3 POLR2H POLR3K POMC PPP1CC PPP2CA PREB PRKAR1B PRKCD PRPF4 PSMA4 PSMC5 PSMC6 PSMD11 PSMD6 PSME2 PSMF1 RAMP2 RASA1 RPL3 RPL3L RPL7 RPS27A RUNX2 SEC11C SF3B3 SHC1 SHTN1 SLC26A7 SLC9A1 SMC1B SRSF9 STAM STAM2 STARD13 SYCP1 TAF6 TLR4 TLR9 USP1 VAV1 XPO1 YAP1
Column: pone.0123047.s007.xlsx-Table_S6_C2_CPREACTOME_trt_5_--Unnamed_113

Genes (76): ATP9A CBLB CDC42 CPT2 CSK CXCL5 DEFB136 DHFR DHH DYRK1A EGR2 EIF4A2 F2RL2 F3 GNG4 GNGT2 HCAR2 HMMR IL1RN KCNJ15 KIF4A KISS1R KNG1 LCP2 LPAR1 LSM10 MAFK MAP2K5 MED23 MGAT2 NDUFV2 NECTIN2 NUP155 OSBP PJA1 POLR2I POLRMT PPP2CA PPP2R1A PRKAR2A PRKCE PRPF6 PSMA5 PSMC6 PSMD1 PSMD12 PSMD7 PSME4 PTGIS RAB27A RAD1 RAMP3 RICTOR RPL30 RPL4 RPL7A RPS14 RRM2 RXRA SF3B4 SLC25A4 SLC26A9 SMC3 SOS1 ST3GAL1 STAM2 STARD8 SUGP1 SYCP2 TAF9 THEM4 TLR5 TRIB3 XAB2 YES1 ZNF473
Column: pone.0123047.s007.xlsx-Table_S6_C2_CPREACTOME_trt_5_--Unnamed_114

Genes (76): ALYREF ATP9B CCR2 CDK1 CRAT CTLA4 CXCL6 DEFB4A DHFR DRD1 E2F1 EIF4B ENAH F2RL3 F5 GNG5 GRIA1 HCAR3 HPSE IL2 KCNJ16 KIF4B KNG1 LEFTY2 LPAR2 LSM11 MAPK1 MED24 MFN1 MGAT3 NDUFV3 NECTIN3 NUP188 PCYT1A PJA2 POLR2J POU2F1 PPP2CB PPP2R2A PRKAR2B PRKCG PRPF8 PSMA6 PSMD1 PSMD10 PSMD13 PSMD8 PSMF1 PTGS1 RAD17 RLN2 RPL31 RPL32 RPL41 RPL8 RPS13 RPS15 RPS6KB2 RXRB SEC11A SF3B5 SKP1 SLC25A5 SLC27A1 SPRY2 ST3GAL2 STAG1 STX4 SYCP3 SYDE1 TBP TLR6 TRIB3 TSC1 XPA YWHAB
Column: pone.0123047.s007.xlsx-Table_S6_C2_CPREACTOME_trt_5_--Unnamed_115

Genes (69): AVP CAVIN1 CCR6 CDK5 CREBBP CTSA CXCL9 DEFB4B DIDO1 DRD2 E2F2 EIF4E EP300 F7 FFAR1 GNG7 GRIA2 HEBP1 HPSE2 IL2RA KCNJ2 KRAS LPAR3 LZTS1 MAPK11 MAT1A MED25 MFN2 MGAT4A NECTIN4 NNT NUP205 PCYT1B POLR2K PPP2R1A PRKCA PSMA1 PSMA7 PSMD10 PSMD11 PSMD14 PSMD9 PTBP1 PTEN PTGS2 RAD9A RLN3 RPL5 RPL9 RPS15A RXRG SEC11C SKP2 SLBP SLC25A6 SLC27A4 SOS1 SRC ST3GAL3 STAG2 SYDE2 SYNE1 TBC1D8B TCEA1 TLR7 TSC2 TXNL4A XPC YWHAZ
Column: pone.0123047.s007.xlsx-Table_S6_C2_CPREACTOME_trt_5_--Unnamed_116

Genes (71): AVPR2 CD14 CGA CRLS1 CTSB CXCR1 DHX58 DKC1 DRD3 E2F3 EIF4EBP1 ELOC ERBB2 F8 FFAR2 GNG8 GRIA3 HRH3 HS2ST1 IL2RB KCNJ3 L1CAM LPAR4 MAGOH MAPK12 MAT2A MED26 MGAT4B MYB NUP210 OGDH PCYT2 POLR2L PPP2R1B PRKCD PSMA2 PSMA8 PSMD11 PSMD12 PSMD2 PSME1 RAC1 RAE1 RAF1 RASGRP1 RFC2 RPL34 RPL8 RPLP0 RPS14 RRN3 RXFP1 SEC31A SERPINE1 SLC27A6 SLC2A1 SLC35D1 SMC1A SPP1 ST3GAL6 STAG3 SYNE2 TAGAP TFDP1 TFRC THEM4 TLR8 U2AF1 UBA52 XRCC1 YWHAB
Column: pone.0123047.s007.xlsx-Table_S6_C2_CPREACTOME_trt_5_--Unnamed_117

Genes (73): CD160 CFTR CHRM1 CROT CTSC CXCR2 DNA2 DNM1 DRD5 E2F4 EIF4G1 EVL F9 FFAR3 GNGT1 GRIA4 HRH4 HS3ST1 IL2RG KCNJ4 LAMA1 LPAR6 MAPK13 MAPK3 MAT2B MC1R MED27 MGAT4C NFE2 NUP214 PDHA1 PEMT POM121 PPP2R5A PRKCE PRMT5 PSMA3 PSMB1 PSMD12 PSMD13 PSMD3 PSME2 RANBP2 RASGRP3 RFC3 RICTOR RPL32 RPL6 RPL9 RPLP1 RPS15 RSU1 RXFP2 SERP1 SKI SLC28A1 SLC2A2 SMOX SNAPC1 SNRNP200 SRC STAB2 SUN2 TERF1 TGOLN2 TIAM1 TK2 TLR9 TRIB3 U2AF2 WEE1 XRCC4 YWHAB
Column: pone.0123047.s007.xlsx-Table_S6_C2_CPREACTOME_trt_5_--Unnamed_118

Genes (71): CD180 CHRM2 CP CSNK1G2 CTSD CXCR3 DNM2 DSN1 E2F5 EDN1 EIF4H ELOB EZR FCER1G FPR1 GNGT2 GRIK1 HS3ST2 HTR1A IL3 KCNJ5 LAMB1 LTB4R MAPK14 MBD2 MC2R MCCC1 MED29 MGAT5 NUP35 PDHB PEDS1-UBE2V1 PGS1 PPIA PPP2R5B PRKACA PRKCG PSMA1 PSMA4 PSMB10 PSMD13 PSMD14 PSMD4 PSME4 RBM5 REL RFC4 RPLP0 RPLP2 RPS15A RPS16 RPS27A SCT SHC1 SIRPA SKIL SLC28A2 SNAP25 SNAPC2 SNRNP40 STAT1 SULT1A1 SYCP1 TERF2 TIAM2 TJP1 TSC2 TYMS UPF3B UST XRCC5
Column: pone.0123047.s007.xlsx-Table_S6_C2_CPREACTOME_trt_5_--Unnamed_119

Genes (70): CCN2 CD19 CHRM3 CTSF CXCR4 CYBRD1 DUSP3 DYNC1H1 EDN2 EIF5 ELOA ERCC6L FABP4 FGA FPR2 GRIA1 GRIK2 HS3ST3A1 HTR1B IL3RA KCNJ6 LAMC1 LTB4R2 MAPK3 MC3R MCCC2 MED30 MLEC MNAT1 NUP37 PDHX PHOSPHO1 PPP2R5C PRKACB PSMA2 PSMA5 PSMB2 PSMD14 PSMD2 PSMD5 PSMF1 PTEN RBM8A RELA RFC5 RPL34 RPL35 RPL7 RPLP1 RPS10 RPS17 SCTR SIRPB1 SLC28A3 SLC30A5 SMAD2 SNAPC3 SNRNP70 SPCS1 STAT3 SULT1A2 SYCP2 TERF2IP TPD52 TRAF3 TRIO UBA52 VCAN XRCC6 YBX1
Column: pone.0123047.s007.xlsx-Table_S6_C2_CPREACTOME_trt_5_--Unnamed_120

Genes (69): CD200R1 CHRM5 COP1 CTSA CTSH CXCR5 DUSP4 DYNC1I2 EDN3 EIF5A FARP2 FBXO5 FGB FLVCR1 FPR3 GRIA2 GRIK3 HS3ST3B1 HTR1D IL5 KCNJ9 LIMK1 LPAR1 MAPK7 MC4R MCHR1 MED31 MOGS MRI1 MTERF1 NELFCD NUP43 PDK1 PI4K2A PPP2R5D PRKACG PSMA3 PSMA6 PSMB3 PSMD2 PSMD3 PSMD6 RAC1 RAF1 RBMX RICTOR RPL35A RPL7A RPLP2 RPS18 RPS6KB2 SIRPG SLC29A1 SLC30A7 SMAD3 SNAPC4 SNRPA SPCS2 STAT5A SULT1A3 SYCP3 TAAR1 TEX12 TPD52L1 TRAF6 VAV1 WEE1 YWHAB ZBTB32
Column: pone.0123047.s007.xlsx-Table_S6_C2_CPREACTOME_trt_5_--Unnamed_121

Genes (65): CD207 CNR1 CTSK CUBN CXCR6 DUSP6 DYNLL1 EDNRA EIF5A2 FEN1 FES FGG FSHB FTH1 GRIA3 GRIK4 HS3ST4 HTR1E IL5RA LIMK2 LPAR2 MAPK8 MC5R MCHR2 MED4 MPI MTAP NCBP1 NUP50 PDK2 PI4K2B PPP2R5E PRKAR1A PSIP1 PSMA4 PSMA7 PSMB4 PSMD3 PSMD4 PSMD7 RAE1 RALA RNGTT RPL36 RPS10 RPS11 RPS16 RPS27A SHC1 SKAP2 SLC29A2 SMAD4 SNAP25 SNAPC5 SNRPA1 SPCS3 STAT5B SULT1A4 SYNE1 TAAR2 TEX15 TPR TSG101 UBA52 VAV3
Column: pone.0123047.s007.xlsx-Table_S6_C2_CPREACTOME_trt_5_--Unnamed_122

Genes (63): ACKR3 CD226 CEP43 CNR2 CTSL CYP11A1 DUSP7 DYRK1A EDNRB EIF5B FGF10 FGR FSHR FTL GRIA4 GRIK5 HS3ST5 HTR1F IL6 LPAR3 MAPKAP1 MCHR1 MED6 MGLL MTR MUC12 NCBP2 NUP54 PDK3 PI4KA PRIM1 PRKAR1B PSMA1 PSMA5 PSMA8 PSMB5 PSMD4 PSMD5 PSMD8 RALB RAN RNMT RPA1 RPL35 RPL36A RPS12 RPS17 SLC29A3 SMAD7 SNRPB SOS1 SPCS1 SPTAN1 SSB STAT6 STK11 SULT1B1 SYNE2 TAAR5 TINF2 TSG101 TXNDC5 UBE2N
Column: pone.0123047.s007.xlsx-Table_S6_C2_CPREACTOME_trt_5_--Unnamed_123

Genes (66): ADGRE1 CD247 CREB1 CTSV CYP11B1 CYSLTR1 E2F1 ECSIT ETF1 FGFR1 FXYD2 GAL GINS1 GRIK1 GRIN1 HS3ST6 HTR5A IL6R LPAR4 LYN MAPK1 MAPKAPK2 MCHR2 MED7 MLN MUC13 NAGS NFIB NUP62 PDK4 PI4KB PRIM2 PRKAR2A PSMA2 PSMA6 PSMB1 PSMB6 PSMD5 PSMD6 PSMD9 RALGDS RANBP1 RNPS1 RPA2 RPL35A RPL8 RPS11 RPS18 RPS19 RPS6KB2 SLC29A4 SMARCD3 SNRPB2 SPCS2 SPRY2 SPTBN1 STX1A SULT1C2 TAAR6 TAF1A TERF1 THBS1 TOP3A UBA52 UNC93B1 VEGFD
Column: pone.0123047.s007.xlsx-Table_S6_C2_CPREACTOME_trt_5_--Unnamed_124

Genes (63): ADGRE2 CD274 CRH CTSO CXCL8 CYP11B2 CYSLTR2 E2F2 EEA1 F10 FN1 FOXA2 G6PC1 GALR1 GINS2 GRIK2 GRIN2A HS6ST1 IL6ST LPAR6 MAPK1 MAPKAPK3 MDM2 MED8 MLN MLNR MUC15 NFX1 NQO1 NUP85 PDP1 PIK3C2A PRKAR2B PSMA1 PSMA3 PSMA7 PSMB10 PSMB7 PSMD6 PSMD7 PSME1 RANBP2 RAP1A RPA3 RPL36 RPL9 RPS12 SEH1L SH3KBP1 SLC2A1 SMURF2 SNRPD1 SPCS3 SRC STXBP1 SULT1C4 TAAR8 TAF1B TERF2 THBS2 UBE2I VAMP2 VPS28
Column: pone.0123047.s007.xlsx-Table_S6_C2_CPREACTOME_trt_5_--Unnamed_125

Genes (63): ADGRE3 CD28 CRHR2 CTSS CYP17A1 DAGLA E2F3 ELK1 F2 FOXA3 FYN G6PC2 GALR2 GINS4 GRIK3 GRIN2B IL7 INSL5 LTB4R MAPK14 MCF2 MED9 MLNR MUC16 MYO6 NMB NUDT21 NUP88 OAT PDP2 PIK3C2B PSMA2 PSMA4 PSMA8 PSMB2 PSMB8 PSMD7 PSMD8 PSME2 RAB5A RANGAP1 RAPGEF1 RPL36A RPLP0 RPS13 RPS2 RPS27A SF3A1 SHC1 SLC2A10 SNRPD2 SNW1 SRPRA STAT1 SULT1E1 SYT5 TAF1C TERF2IP TESK1 THBS3 TSHB VAMP7 VPS37A
Column: pone.0123047.s007.xlsx-Table_S6_C2_CPREACTOME_trt_5_--Unnamed_126

Genes (62): CD34 CUL1 CX3CL1 CYP19A1 DAGLB E2F4 EP300 F2 F7 FOXH1 G6PC3 GALR3 GATA1 GMNN GRIK4 GRIN2C HS6ST2 IL7R KNG1 LTB4R2 MAPK3 MDM2 MMUT MUC17 NCALD NMB NMBR NUP93 OAZ1 PABPN1 PDPR PIK3C2G PSMA3 PSMA5 PSMB1 PSMB3 PSMB9 PSMD8 PSMD9 PSMF1 RAC1 RBSN RBX1 RHOA RPLP1 RPS19 RPS20 SF3A2 SKP1 SLC2A11 SP1 SRPRB STAT3 SULT2A1 TALDO1 TBP TERT THBS4 TSHR TYROBP VAMP8 VPS37B
Column: pone.0123047.s007.xlsx-Table_S6_C2_CPREACTOME_trt_5_--Unnamed_127

Genes (63): CD36 CUL2 CX3CR1 CYP1A1 DGKA E2F5 F2R F9 FADD FOXO1 GABRA1 GAST GATA2 GORASP1 GRIK5 GRIN2D HS6ST3 INPPL1 MAP2K1 MEF2A MGLL MUC19 NCOA1 NEFL NMBR NMS NUP58 OAZ2 PAPOLA PIK3C3 PSMA4 PSMA6 PSMB10 PSMB4 PSMC1 PSMD9 PSME1 RACGAP1 RB1 RCC1 RICTOR RPLP2 RPS13 RPS14 RPS21 SDHA SF3A3 SLC2A12 SNRPD3 SOS1 SSR1 STAT5A SULT2B1 TBL1X TEX12 TFAM THEM4 TKT TP53 VASP VIP VPS25 VPS37C
Column: pone.0123047.s007.xlsx-Table_S6_C2_CPREACTOME_trt_5_--Unnamed_128

Genes (63): CD3D CUL3 CXCL1 CYP21A2 DGKB ERCC6L F2RL1 FAM153A FOS FOXO3 GABRA2 GATA3 GHRL GRIN1 GRIP2 HAUS2 HSPG2 IP6K2 MAP2K2 MEF2C MMRN1 MUC2 NCOA2 NMS NMU NSF NUP42 OAZ3 PCF11 PIK3CA PSMA5 PSMA7 PSMB2 PSMB5 PSMC2 PSME1 PSME2 RAD51B RBBP4 RIT1 RPS10 RPS15 RPS2 RPS23 RPS27A SDHB SF3B1 SLC2A13 SNRPE STAT5B STIM1 STX1A SULT4A1 TBL1XR1 TFB2M TINF2 TRIB3 UBA52 VAMP2 VIPR1 VPS28 VPS37D WASL
Column: pone.0123047.s007.xlsx-Table_S6_C2_CPREACTOME_trt_5_--Unnamed_129

Genes (61): CD3E CUL5 CXCL10 CYP24A1 DGKD F2RL2 FAU FBXO5 FURIN GABRA3 GATA4 GHSR GRIN2A HDAC1 HERC5 HRAS HYAL1 IRAK1 LPAR1 MAPK1 MLST8 MPL MUC21 NCOA3 NELFA NMU NMUR1 OAS1 ODC1 PDPK1 PIK3CB POLR1A PSMA6 PSMA8 PSMB3 PSMB6 PSMC3 PSME2 PSME4 RAD51C RIT2 RPL37 RPS14 RPS15A RPS20 RPS24 SDHC SF3B6 SLC2A2 SNRPF SULT1A3 SYK TBX5 TBXAS1 THEM4 TSC2 UBE2C UBE2I UBTF VIPR2 VPS36
Column: pone.0123047.s007.xlsx-Table_S6_C2_CPREACTOME_trt_5_--Unnamed_130

Genes (63): CD3G CUL7 CXCL11 CYP27A1 DGKE F2RL3 FBXL3 FEN1 FYN GABRA4 GATA5 GNRH1 GRIN2B HMGB1 HSP90AA1 HSPA8 HYAL2 IRAK2 LPAR2 MAP2K1 MAPK3 MTOR MUC3B NCOA6 NMUR1 NMUR2 OAS2 OGDH P2RY1 PICK1 PIK3CD POLR1B PSMA7 PSMB1 PSMB4 PSMB7 PSMC4 PSME4 PSMF1 RBL1 RCOR1 RPL37A RPS11 RPS15 RPS21 RPS25 RPS6KA1 SDHD SEH1L SF3B2 SLC2A3 SNRPG SULT1A4 TEAD1 THEM4 TPMT TRIB3 UBE2D1 VPS37A WRAP53 XPO1 YWHAB ZNF143
Column: pone.0123047.s007.xlsx-Table_S6_C2_CPREACTOME_trt_5_--Unnamed_131

Genes (61): CD4 CEP43 CXADR CXCL12 CYP27B1 DGKG FBXL5 FFAR1 GABRA5 GATA6 GCK GNRH2 GRIN2C HSP90AB1 IDS INCENP IRAK3 KCNJ10 LPAR3 MAP2K2 MAPK7 MUC4 MYD88 NCOR1 NMUR2 NPFF OAS3 OTC P2RY12 PIK3CG PLCB1 POLR1C PSMA8 PSMB10 PSMB5 PSMB8 PSMC5 PSMF1 RBCK1 RBL2 RBM8A RPL38 RPS12 RPS15A RPS23 RPS26 RPS6KA2 SF3B3 SH2B1 SKP1 SLC16A1 SLC2A4 SRRM1 SYVN1 TEAD2 TRIB3 TRIM24 UBE2E1 UGDH VPS37B XRCC4
Column: pone.0123047.s007.xlsx-Table_S6_C2_CPREACTOME_trt_5_--Unnamed_132

Genes (58): CD40 CXCL13 CYBA CYP2R1 DGKH FBXO4 FFAR2 FKBP6 GABRA6 GDF1 GNA11 GNRHR GRIN2D HSP90B1 IDUA IRAK4 ITGB3BP KCNJ12 MAPK1 MCHR1 MUC5AC NCOR2 NCSTN NPB NPFFR1 OASL PAH PDGFA PIK3R1 PLCB2 POLR1D PSMB1 PSMB2 PSMB6 PSMB9 PSMC6 PTK2 RBX1 RNPS1 RPA1 RPL37 RPL39 RPS16 RPS24 RPS6KA3 SF3B4 SH2B2 SLC16A3 SLC25A4 SLC2A5 SRSF1 TATDN2 TEAD3 TSC2 UGP2 VPS37C WEE1 XRCC5
Column: pone.0123047.s007.xlsx-Table_S6_C2_CPREACTOME_trt_5_--Unnamed_133

Genes (57): CD40LG CXCL16 CYBB CYP39A1 DGKI FBXO6 FFAR3 GABRB1 GDNF GINS1 GNA12 GPBAR1 GRIP2 IFIH1 IRF1 KCNJ15 KERA KIF18A MAPK3 MCHR2 MUC5B NET1 NFYA NPBWR1 NPFFR2 PAOX PDGFB PIAS1 PIK3R2 PLCB3 POLR2A PSMB10 PSMB3 PSMB7 PSMC1 PSMD1 RCHY1 RIPK1 RPA2 RPL10 RPL37A RPL3L RPS17 RPS25 RPS6KA5 SF3B5 SH2B3 SLC16A8 SLC25A5 SLC2A6 SRSF11 TEAD4 TLN1 UBA52 UGT1A1 VPS37D XRCC6
Column: pone.0123047.s007.xlsx-Table_S6_C2_CPREACTOME_trt_5_--Unnamed_134

Genes (60): CD44 CXCL2 CYP46A1 DCTN1 DGKK FBXW2 FPR1 GABRB2 GFRA1 GINS2 GNA13 GPER1 HCN1 IFNA1 IRF2 KCNJ16 KHK KIF20A MET MGLL MTNR1A MUC6 NFKBIA NFYB NPBWR2 NPS PCBD1 PDPK1 PIK3R3 PIN1 POLR2B PRKACB PSMB2 PSMB4 PSMB8 PSMC2 PSMD10 RNF123 ROCK1 RPA3 RPL10A RPL38 RPL4 RPS13 RPS16 RPS18 RPS26 RPS6KB2 SIN3A SLBP SLC25A6 SLC2A7 SRSF2 SUCLA2 TFDP1 TPP1 UGT1A3 VAV1 VPS4A YWHAB
Column: pone.0123047.s007.xlsx-Table_S6_C2_CPREACTOME_trt_5_--Unnamed_135

Genes (53): CD46 CXCL3 CYP4A11 DCTN2 DGKQ ELOC FBXW4 FPR2 GABRB3 GFRA2 GINS4 GNA14 GPR132 HCN2 IFNA10 IRF3 KCNJ2 KIF23 LCT MLN MSN MTNR1B MUC7 NGEF NPAS2 NPFF NPSR1 PCSK1 PECAM1 PIK3R4 PLCG1 POLR2C PRKCA PSMB3 PSMB5 PSMB9 PSMC3 PSMD11 RNF138 RPA4 RPL39 RPL41 RPS17 SH3GL2 SLC2A8 SMC1A SRSF3 TGIF1 TP53 TSPYL2 UGT1A4 VPS4B ZMYM2
Column: pone.0123047.s007.xlsx-Table_S6_C2_CPREACTOME_trt_5_--Unnamed_136

Genes (52): CD55 CXCL5 CYP51A1 DCTN3 DRD1 FBXW5 FPR3 GABRG2 GFRA4 GMNN GNA15 GPR17 HCN3 IFNA14 IRF4 KCNJ3 KIF2A MLNR MUCL1 MYH10 NGF NMS NPFFR1 NR1D1 NTS PF4 PHGDH PIK3R5 PML POLR2D PRKCB PSMB4 PSMB6 PSMC1 PSMC4 PSMD12 RNF144B RPL3L RPL5 RPS14 RPS18 RPS27A SHC1 SLC2A9 SNRNP200 SRSF4 SUCLG1 TGIF2 UGT1A5 VAMP2 VPS45 VTA1
Column: pone.0123047.s007.xlsx-Table_S6_C2_CPREACTOME_trt_5_--Unnamed_137

Genes (52): CD74 CXCL6 CYP7A1 DCTN4 DRD2 ELOB FBXW7 FSHB GABRG3 GNAI1 GORASP1 GPC1 GPR18 HCN4 IFNA16 IRF5 KCNJ4 KIF2B MMP3 MYH11 NGFR NMU NPFFR2 NRF1 NTSR1 PDIA3 PFN1 PIK3R6 PNMT POLR2E POM121 PRKCG PSMB5 PSMB7 PSMC2 PSMC5 PSMD13 RNF182 RPL11 RPL4 RPS15 RPS19 SHC2 SLC30A1 SNRNP40 SRSF5 SUCLG2 TGS1 UGT1A6 WEE1 WFS1 YIPF6
Column: pone.0123047.s007.xlsx-Table_S6_C2_CPREACTOME_trt_5_--Unnamed_138

Genes (53): BEX3 CD79A CXCL9 CYP7B1 DCTN5 DRD3 FKBP9 FSHR GABRR1 GNAI2 GPR39 GRB2 H2AX HRAS IFNA17 IRF6 KCNJ5 KIF2C MYH14 NMB NMUR1 NPS NTSR2 OXCT1 PGAP1 PIK3CA PIKFYVE POLR2F POMC PPM1B PSMB6 PSMB8 PSMC3 PSMC6 PSMD14 RAF1 RNF220 RPL12 RPL41 RPL6 RPS15A RRM2 SATB1 SHC3 SLC30A2 SNRNP70 SRSF6 THRA TPR UCP1 UGT1A7 WIPI1 ZFPM1
Column: pone.0123047.s007.xlsx-Table_S6_C2_CPREACTOME_trt_5_--Unnamed_139

Genes (53): CD79B CXCR1 CYP8B1 DCTN6 DRD5 FURIN FZD1 GABRR2 GNAI3 GPR4 H2AZ1 HDAC3 HSPA8 IFNA2 IRF7 KCNJ6 KNTC1 MYH9 NMBR NMUR2 NPSR1 NR4A1 OPN4 PCCA PGM3 PIK3CB PIP4K2A POLR2G PRKCD PRODH PSMB7 PSMB9 PSMC4 PSMD1 PSMD2 RASGRF1 RNF25 RPL5 RPS19 RPS2 RPS27 SKP1 SLC30A3 SNRPA SOS1 SPTAN1 SRSF7 THRB UBA52 UCP2 UGT1A8 XBP1 ZFPM2
Column: pone.0123047.s007.xlsx-Table_S6_C2_CPREACTOME_trt_5_--Unnamed_140

Genes (52): CD80 CXCR2 DECR1 DET1 ECT2 FUT8 FZD10 GCK GNAQ HAUS2 HES1 IFNA21 IRF8 KCNA1 KCNJ9 LIG1 MYL12B NMS NPB NPW NRAS OXT PCCB PIGA PIK3CG PIP4K2B POLR2H PSAT1 PSMB8 PSMC1 PSMC5 PSMD10 PSMD3 PTGDR2 RASGRF2 RBSN RNF34 RPL13 RPL7 RPS20 RPS27A SKP2 SLC30A5 SNRPA1 SRC SRSF9 STK24 TRIM28 UCP3 UGT1A9 XPO1 YIF1A
Column: pone.0123047.s007.xlsx-Table_S6_C2_CPREACTOME_trt_5_--Unnamed_141

Genes (51): CD81 CXCR3 DEGS1 DNM1 EDN1 FZD2 GCKR GNAS GPR55 HDAC1 HJV IFNA4 IRF9 KCNA10 LIN37 MYL6 NMU NPBWR1 NPY NTRK1 OXTR PEX11A PIGB PIK3R1 PIP5K1B POLR2I PSMA1 PSMB9 PSMC2 PSMC6 PSMD11 PSMD4 PTAFR RNF4 RPL13A RPL6 RPL7A RPS16 RPS2 RPS21 RPS6KA1 SLC30A7 SNRPB STAT3 SUGP1 TFDP1 TIMM10B TRIM33 UGT2A1 UQCR11 ZBTB17
Column: pone.0123047.s007.xlsx-Table_S6_C2_CPREACTOME_trt_5_--Unnamed_142

Genes (50): ALYREF CD86 CXCR4 DEGS2 DNM2 EDN2 FXN FZD3 GLRA1 GNB1 GPR65 H2AC4 HNF1A IFNA5 IRS1 KCNA2 LIN52 NMUR1 NPBWR2 NPY1R NTRK2 P2RY1 PIGC PIK3R2 PIP5K1C PLIN2 POLR2J PSMA2 PSMC1 PSMC3 PSMD1 PSMD12 PSMD5 PTPN1 RNF41 RPL14 RPS17 RPS20 RPS23 RPS27 RPS28 RPS6KA2 SLC30A8 SNRPB2 THEM4 TJP1 TK2 UBA52 UGT2B10 UQCRB
Column: pone.0123047.s007.xlsx-Table_S6_C2_CPREACTOME_trt_5_--Unnamed_143

Genes (51): CD8A CXCR5 DGAT1 DTX3L EDN3 FZD4 GALNT1 GLRA2 GNB2 GPR68 H2AC6 HNF1B IFNA6 IRS2 KCNA3 LIN54 MAOA MYL9 NMUR2 NPW NPY2R OBSCN P2RY10 PIGF PIK3R3 PITPNB POLR2K PPARA PSMA3 PSMC2 PSMC4 PSMD10 PSMD13 PSMD6 PTPN2 RNF6 RPL15 RPL7 RPS18 RPS21 RPS24 RPS27A RPS6KA3 SLC31A1 SNRPD1 TJP2 TPR TRIB3 TYMS UBE2D1 UGT2B11
Column: pone.0123047.s007.xlsx-Table_S6_C2_CPREACTOME_trt_5_--Unnamed_144

Genes (50): C5AR2 CD8B CXCR6 DGAT2 DYNC1H1 EDNRA FZD5 GALNT10 GLRA3 GNB3 H2AC7 HNF4A IFNA7 ISG15 KCNA4 LIN9 MAPK1 MYO10 NPFF NPY NPY5R OMG P2RY11 PIGG PIK3R5 PLA2G10 POLR2L PPARG PSMA4 PSMC3 PSMC5 PSMD11 PSMD14 PSMD7 PTPN6 RPL7A RPL8 RPS23 RPS25 RPS27A RPS6KA6 SLC32A1 SNRPD2 TNF TSC2 TXNL4A UBA52 UBE2D3 UGT2B17 UQCRC1
Column: pone.0123047.s007.xlsx-Table_S6_C2_CPREACTOME_trt_5_--Unnamed_145

Genes (49): ACKR3 CD96 DHCR24 DYNC1I1 EDNRB FZD6 GALNT11 GLRB GNB4 GRP H2AC8 HNF4G IFNA8 ISG20 KCNA5 LUM MDM2 NCAM1 NPFFR1 NPY1R NTS P2RY2 PCSK5 PIGH PIK3R6 PLA2G12A POLR3A PPARGC1A PSMA5 PSMC4 PSMC6 PSMD12 PSMD2 PSMD8 RAE1 RPL17 RPL9 RPS24 RPS26 RPS28 RRAS SLC33A1 TNFRSF10B U2AF1 UGT2B28 UQCRC2 USP9X WEE1 YWHAB
Column: pone.0123047.s007.xlsx-Table_S6_C2_CPREACTOME_trt_5_--Unnamed_146

Genes (47): CDC16 CYSLTR1 DHCR7 DYNC1I2 F2 FZD7 GALNT12 GNAS GNB5 GRPR H2AC14 HRAS IFNB1 JAK1 KCNA6 LYVE1 MYO6 NCAN NPFFR2 NPY2R NTSR1 P2RY6 PCSK6 PIGK PLA2G4A PLAAT3 POLR3B PPARGC1B PSMA6 PSMC5 PSMD1 PSMD13 PSMD3 PSMD9 RANBP2 RPLP0 RPS19 RPS25 RPS29 SAE1 SLC34A1 SNRPD3 TNFRSF1A U2AF2 UGT2B4 UQCRFS1 VDR
Column: pone.0123047.s007.xlsx-Table_S6_C2_CPREACTOME_trt_5_--Unnamed_147

Genes (46): CDC20 CYSLTR2 DYNC1LI2 EBP F2R FZD8 GALNT13 GNB1 GNG10 H2BC1 HCAR2 HELZ2 HSP90AA1 IKBKB JAK2 KCNA7 MDH1 NCALD NCK1 NPS NPY5R NTSR2 PDE1A PIGL PIK3CA PLA2G1B PLCG2 POLR3C PSMA7 PSMC6 PSMD10 PSMD14 PSMD4 PSME1 RNASEL RPL8 RPLP1 RPS26 SKP1 SLC34A2 SNRPE TNFSF10 UGT2B7 UPF3B UQCRH WWTR1
Column: pone.0123047.s007.xlsx-Table_S6_C2_CPREACTOME_trt_5_--Unnamed_148

Genes (47): CDC23 DAGLA DYNC2H1 ECHS1 F2RL1 FZD9 GALNT14 GNB2 GNG11 H2BC3 HCAR3 HSP90AB1 IKBKE JAK3 KCNAB1 MDH2 NCK2 NEFL NPSR1 OPN1LW OPRD1 PDE1B PIGM PIK3R1 PLA2G2A PLEK POLR3D PRKAA2 PSMA8 PSMD1 PSMD11 PSMD2 PSMD5 PSME2 RPL18 RPL9 RPLP2 RPS2 RPS27A RPS3 SKP2 SLC34A3 SNRPF TP53 UQCRHL YAP1 YBX1
Column: pone.0123047.s007.xlsx-Table_S6_C2_CPREACTOME_trt_5_--Unnamed_149

Genes (45): CDC26 DAGLB DYNC2LI1 ECI1 F2RL2 GABBR1 GALNT2 GNB3 GNG12 HCRT IAPP IKBKG KCNAB2 KPNA1 MGAM NEO1 NRAS NSF OPN1MW OPRK1 PDPK1 PIGN PIK3R2 PLA2G2D PLG POLR3E PRKAB2 PSMB1 PSMD10 PSMD12 PSMD3 PSMD6 PSME4 RPL18A RPLP0 RPN1 RPS20 RPS29 RPS3A SLC35A1 SMURF1 SNRPG TRADD UQCRQ ZFP1
Column: pone.0123047.s007.xlsx-Table_S6_C2_CPREACTOME_trt_5_--Unnamed_150

Genes (44): ACKR1 DYNLL1 ELOVL1 F2RL3 GABBR2 GALNT3 GNB4 GNG13 H2BC5 HCRTR1 INS IRAK1 KCNAB3 KPNA2 NAGLU NRAS NTS OPN1MW2 OPRL1 PDPK1 PHLPP1 PIGO PIK3R3 PLA2G2E POLR3F POTEM PRKAG2 PSMB10 PSMD11 PSMD13 PSMD4 PSMD7 PSMF1 RPL19 RPLP1 RPN2 RPS21 RPS4X SEH1L SLC35A2 SMURF2 SRRM1 TRAF2 ZNF112
Column: pone.0123047.s007.xlsx-Table_S6_C2_CPREACTOME_trt_5_--Unnamed_151

Genes (43): CDC27 DGKA DYNLL2 ELOVL2 FFAR1 GAL GALNT5 GNB5 GNG2 HCRTR2 INSM1 IRAK2 KCNB1 KPNA3 NCAN NRCAM NTSR1 OPN1SW OPRM1 PICK1 PIGP PIK3CA PLA2G2F PLCB1 POLR3GL PPBP PSMB2 PSMD12 PSMD14 PSMD5 PSMD8 RAD21 RORA RPLP2 RPS10 RPS23 RPS3 RPS4Y1 SLC35A3 SOCS1 SRSF1 UBA52 ZFP2
Column: pone.0123047.s007.xlsx-Table_S6_C2_CPREACTOME_trt_5_--Unnamed_152

Genes (43): CDC34 DGKB DZIP3 ELOVL3 FFAR2 GALNT6 GALR1 GNG10 GNG3 HEBP1 IRAK3 ITGA1 KCNB2 KPNA4 NDST1 NRP1 NTSR2 OPN3 OXT PIGQ PIK3CB PLA2G3 PLCB1 PLCB2 POLR3H PPIA PSMB3 PSMD13 PSMD2 PSMD6 PSMD9 RANBP2 RPL21 RPS10 RPS24 RPS3A RPS5 RXRA SLC35B2 SOCS3 SRSF11 UNC5A ZFP28
Column: pone.0123047.s007.xlsx-Table_S6_C2_CPREACTOME_trt_5_--Unnamed_153

Genes (43): CDC42 DGKD ELOVL4 ENAH FFAR3 GALNT7 GALR2 GNG11 GNG4 HRH1 IRAK4 ITGA2 KCNC1 KPNA5 NDST2 NRP2 OPN4 OPN5 OXTR PIGS PIK3R1 PLA2G4A PLCB2 PLCB3 POLR3K PSMB4 PSMD14 PSMD3 PSMD7 PSME1 RANGAP1 RPS11 RPS25 RPS27 RPS4X RPS6 SIN3A SLC35B4 SP100 SPSB1 SRSF2 UNC5B ZFP37
Column: pone.0123047.s007.xlsx-Table_S6_C2_CPREACTOME_trt_5_--Unnamed_154

Genes (45): CDH1 DGKE ELOVL5 ERAP1 FGD1 GALNT8 GALR3 GNG12 GNG5 H2BC9 HRH2 IRF1 ITGA2B KCNC2 KPNB1 NDST3 NRTN OPRD1 OXT PDYN PIGT PIK3R2 PLA2G4C PLCB3 PLCB4 POLRMT PSMB5 PSMD2 PSMD4 PSMD8 PSME2 RCC2 RPS11 RPS12 RPS26 RPS27A RPS4Y1 RPS7 SIN3B SLC35C1 SPSB2 SRSF3 STAT1 VIM ZFP90
Column: pone.0123047.s007.xlsx-Table_S6_C2_CPREACTOME_trt_5_--Unnamed_155

Genes (43): CDK1 DGKG ELOVL6 EVL FGD2 GALNT9 GAST GNG13 GNG7 HRH3 IRF2 ITGA5 KCNC3 KRAS NDST4 NTN1 OPRK1 OXTR PENK PIGU PLA2G4D PLCG1 PMCH POU2F1 PRKACB PRKCA PSMB6 PSMD3 PSMD5 PSMD9 PSME4 RPA1 RPS12 RPS27 RPS5 RPS8 SLC25A1 SLC35D1 SPSB4 SRSF4 STAT2 XIAP ZIK1
Column: pone.0123047.s007.xlsx-Table_S6_C2_CPREACTOME_trt_5_--Unnamed_156

Genes (44): CAVIN1 CDKN1A DGKH ELOVL7 FBXO17 FGD3 GALNT16 GCG GNG2 GNG8 H2BC11 HRH4 IRF3 ITGA9 KCNC4 LCK MAD1L1 NTN4 NUP107 OPRL1 P2RY1 PF4 PIGV PLA2G4F PLEKHG2 PRKCA PRKCB PRKCD PSMB7 PSMD4 PSMD6 PSME1 PSMF1 RPA2 RPS27A RPS28 RPS6 SLC25A20 SLC35D2 SRSF5 STUB1 SUMO1 YWHAB ZIM2
Column: pone.0123047.s007.xlsx-Table_S6_C2_CPREACTOME_trt_5_--Unnamed_157

Genes (42): CDKN1B DGKI ELOC ENPP7 FBXO2 FGD4 GALNT15 GCGR GNG3 GNGT1 H2BC12 HTR1A IRF7 ITGAV KCND1 MAD2L1 NUMB NUP133 OPRM1 P2RY10 PIGW PLA2G5 PMCH PPP2CA PRKCB PRKCD PRKCE PSMB8 PSMD5 PSMD7 PSME2 RBCK1 RBM8A RPA3 RPS13 RPS7 RPS9 SLC27A1 SLC36A1 SRSF6 TPR ZIM3
Column: pone.0123047.s007.xlsx-Table_S6_C2_CPREACTOME_trt_5_--Unnamed_158

Genes (43): CFB DGKK EP300 FBXO27 FPR1 GALNT18 GHRH GNG4 GNGT2 H2BC13 HTR1B ISG15 ITGB1 KCND2 MAPRE1 NELFE NUP153 OXER1 P2RY11 PAK1 PIGX PLA2G6 PNOC PPP2CB PRKCE PRKCG PRKCH PSMB9 PSMD6 PSMD8 PSME4 RBX1 RPA4 RPL22 RPS13 RPS28 RPS8 RPSA SLC36A2 SMARCD3 SRSF7 TRIM25 ZKSCAN1
Column: pone.0123047.s007.xlsx-Table_S6_C2_CPREACTOME_trt_5_--Unnamed_159

Genes (40): CFD DGKQ ELOB FBXO3 FPR2 GALNTL5 GHRHR GNG5 GP1BA H2BC14 HTR1D ITGB3 JUN KCND3 MAX NUP155 P2RY12 P2RY2 PAK2 PLAUR PLBD1 POMC PPP2R1A PRKCG PRKCQ PSMC1 PSMD7 PSMD9 PSMF1 RAB3A RCHY1 RNGTT RPS14 RPS27 SELENOI SLC37A4 SREBF1 SRSF9 TYK2 ZKSCAN3
Column: pone.0123047.s007.xlsx-Table_S6_C2_CPREACTOME_trt_5_--Unnamed_160

Genes (44): CFH DHH ESRRA FBXO4 FPR3 GALNTL6 GHRL GNG7 GP1BB H2BC15 HTR1E KCNF1 KCNQ2 LBP MCM10 NUP188 P2RY13 P2RY6 PAK4 PEDS1-UBE2V1 PLD1 PMM1 PPBP PPP2R1B PRKCH PROK1 PSMC2 PSMD8 PSME1 RAE1 RAF1 RNF123 RNMT RPL23 RPS14 RPS15 RPS27A RPS29 RPS9 SLC38A1 SREBF2 SUGP1 UBA52 ZKSCAN4
Column: pone.0123047.s007.xlsx-Table_S6_C2_CPREACTOME_trt_5_--Unnamed_161

Genes (44): CFHR3 DRD1 ETNK1 FBXO44 FSHB GANAB GHSR GNG8 GP5 H2BC17 HTR1F KCNG1 KCNQ3 LGALS3 LYN MCM2 NUP205 P2RY14 PAK6 PIK3CA PLD2 PMM2 PPP2R5D PPY PRKCQ PROKR1 PSMC3 PSMD9 PSME2 RANBP2 RASGRF1 RNF138 RNPS1 RPL23A RPS15 RPS15A RPSA SLC38A2 SULT2A1 SUPT5H TPP2 UBA52 UBA7 ZKSCAN5
Column: pone.0123047.s007.xlsx-Table_S6_C2_CPREACTOME_trt_5_--Unnamed_162

Genes (43): ALYREF CFI DRD2 ETNK2 FBXO6 FSHR GCNT1 GIP GNGT1 GP9 H4C1 HTR2A KCNG2 LGMN MAP2K1 MCM3 NUP210 P2RY4 PAK5 PIK3R1 PLD3 PRDM4 PREB PRKCZ PROKR2 PSMC4 PSME1 PSME4 RASGRF2 RBM8A RNF144B RPS15A RPS27 RPS29 RPS3 RRN3 SEC13 SHTN1 SLC38A3 TBL1X TRIM11 UBE2E1 ZNF10
Column: pone.0123047.s007.xlsx-Table_S6_C2_CPREACTOME_trt_5_--Unnamed_163

Genes (41): CHUK DRD3 FABP1 FBXW11 GABBR1 GCNT3 GIPR GNGT2 GRB14 H4C2 HTR2B KCNG3 KIF4A MAP2K2 MCM4 NUP214 PDYN PFN1 PIK3R2 PLD4 PREX1 PRKCSH PRLH PROS1 PSMC5 PSME2 PSMF1 PTAFR RIMS1 RNF182 RNPS1 RPS27A RPS3A SEH1L SLBP SLC38A4 TBL1XR1 TPR TRIM21 UBE2L6 ZNF100
Column: pone.0123047.s007.xlsx-Table_S6_C2_CPREACTOME_trt_5_--Unnamed_164

Genes (43): CIITA DRD5 FABP4 FBXW7 GABBR2 GCNT4 GLP1R GRB2 H4C3 HEPH HTR2C KCNG4 KIF4B MAP2K4 MCM5 NUP35 PENK PFN2 PIK3R3 PLD6 PRKACA PRLHR PROC PSAP PSMC6 PSME4 PTGER1 RAC1 RNF220 RPL10 RPS16 RPS3 RPS4X RPS6KA1 SEC11A SGO1 SLC38A5 SNAPC1 TEAD1 TRIM32 TXNL4A UBE2N ZNF101
Column: pone.0123047.s007.xlsx-Table_S6_C2_CPREACTOME_trt_5_--Unnamed_165

Genes (44): CISH ECT2 FABP6 FBXW8 GAL GLP2R GRB7 H4C4 HK1 HTR4 KCNH1 KLF4 MAP2K6 MCM6 NUP37 PF4 PIP5K1C PLCB1 PNPLA2 PRKACB PROK1 PROS1 PSMD1 PSMF1 PTGFR PTK2 RAE1 RNF25 RPL10A RPS16 RPS17 RPS28 RPS3A RPS4Y1 RPS6KA2 SEC11C SGO2 SLC39A1 SNAPC2 TEAD2 TRIM36 U2AF1 USP18 ZNF114
Column: pone.0123047.s007.xlsx-Table_S6_C2_CPREACTOME_trt_5_--Unnamed_166

Genes (43): CLTA EDN1 FADS1 FCGR1A GALR1 GFER GNAS GUCY1A2 H4C5 HK2 HTR5A KCNH2 KLF5 MAP3K3 MCM7 NUP43 PITPNA PLCB2 PMCH PNPLA3 PRKACG PROKR1 PROZ PSMD10 PTPN1 QRFP RAD21 RAN RNF34 RPS17 RPS18 RPS4X RPS5 RPS6KA3 SEC61A1 SKA1 SLC39A10 SNAPC3 TEAD3 TRIM37 U2AF2 VCAM1 ZNF12
Column: pone.0123047.s007.xlsx-Table_S6_C2_CPREACTOME_trt_5_--Unnamed_167

Genes (42): CLTC EDN2 FADS2 GALR2 GFPT2 GNB1 GUCY1A1 H4C6 HK3 HTR6 KCNH3 KRAS MAP3K7 MCM8 NUP50 PLCB3 PLCG1 PNOC PNPLA8 PRKAR1A PROKR2 PSMD11 QRFPR RAC1 RANBP1 RANBP2 RFT1 RNF4 RPL24 RPS18 RPS4Y1 RPS6 RPS6KA6 SEC61A2 SKA2 SLC39A2 SNAPC4 TEAD4 TRIM63 UPF3B XAF1 ZNF136
Column: pone.0123047.s007.xlsx-Table_S6_C2_CPREACTOME_trt_5_--Unnamed_168

Genes (41): CNPY3 EDN3 FAR1 FCGR2B GALR3 GGCX GNB2 GUCY1B1 H4C8 HMOX1 HTR7 KCNH4 L1CAM MAP3K8 MIS12 NUP54 PLCB4 PLPP1 PLXNA1 POMC PRKAR1B PSMD12 PYY RAC2 RANBP2 RANGAP1 RASGRP1 RNF41 RPL11 RPL26 RPN1 RPS5 RPS7 RRAS SEC61B SLC39A3 SNAPC5 TECR TRIM9 YBX1 ZNF138
Column: pone.0123047.s007.xlsx-Table_S6_C2_CPREACTOME_trt_5_--Unnamed_169

Genes (44): CENPU CR1 CXCL8 EDNRA FAR2 FCGR3A GAST GMPPA GNB3 H3-3A H4C9 HMOX2 KCNH5 LAMA1 MAPK1 NUP62 PLPP3 PLXNA2 PMCH PPBP PRKAR2A PSMD13 QRFP RAF1 RANGAP1 RASGRP2 RB1 RNF6 RPL12 RPL26L1 RPN2 RPS19 RPS29 RPS6 RPS8 SEC61G SLC17A7 SLC39A4 SMC1A SNRPB TGS1 TRIP12 ZNF14 ZNF473
Column: pone.0123047.s007.xlsx-Table_S6_C2_CPREACTOME_trt_5_--Unnamed_170

Genes (39): CREB1 EDNRB FASN FOXO1 GCG GMPPB GNB4 H4C11 HTR3A INSL3 KCNH6 LAMB1 LY86 MAPK3 MNAT1 NUP85 PLPP2 PLXNA3 PPY PRKAR2B PRKCA PSMD14 QRFPR RAP1A RBX1 RCC2 RGS18 RPS19 RPS27A RPS7 SAR1B SLC18A2 SLC39A5 SMC3 SNRPD3 SPCS1 TIAM2 UBA1 ZNF140
Column: pone.0123047.s007.xlsx-Table_S6_C2_CPREACTOME_trt_5_--Unnamed_171

Genes (40): CREBBP EGFR FDFT1 FOXO3 GCGR GNB5 GNPNAT1 H4C12 HTR3B INSL5 KCNH7 LAMC1 LY96 MT2A MYBL2 NUP88 PLXNB1 PPM1L PRKCA PRKCD PSMD2 RAP1B RCC1 RFC2 RGS19 RLN2 RPL13 RPS2 RPS3 RPS8 RPS9 SEC13 SLC18A3 SLC39A6 SNRPE SPC24 SPCS2 TNFRSF21 UBA2 ZNF141
Column: pone.0123047.s007.xlsx-Table_S6_C2_CPREACTOME_trt_5_--Unnamed_172

Genes (43): ADGRE1 CRK FDPS FOXO4 GHRH GNG10 GPAA1 H3-3B H4C13 HTR3C KCNH8 KISS1 LEFTY1 MAP2K1 MX1 MYC NELFE NUP93 PLXNB3 PRKCD PRKCE PRKD1 PSMD3 PTGER3 RAPGEF3 RFC3 RGS2 RLN3 RPL13A RPS2 RPS20 RPS3A RPSA SAE1 SEC23A SLC1A1 SLC39A7 SNRPF SPC25 SPCS3 TRIB3 UBA3 ZNF154
Column: pone.0123047.s007.xlsx-Table_S6_C2_CPREACTOME_trt_5_--Unnamed_173

Genes (43): ADGRE2 CRKL FHL2 FYB1 GHRHR GNG11 GRPEL1 H2AC18 HABP4 KCNJ1 KISS1R LEFTY2 MAP2K2 MX2 NDC80 NUP58 PLXNC1 PRKCE PRKCH PSAP PSMD4 PYY RAPGEF4 RFC4 RGS21 RNGTT RPL14 RPL27 RPS20 RPS21 RPS4X RPS9 RXFP1 SAR1B SEC24B SLC1A2 SLC39A8 SNRPG SRP14 STAG1 TXNRD1 UBA5 ZNF155
Column: pone.0123047.s007.xlsx-Table_S6_C2_CPREACTOME_trt_5_--Unnamed_174

Genes (43): ADGRE3 CRP FIG4 FYN GHRL GNG12 GRPEL2 H2AC19 HBB KCNJ10 KNG1 LEP MAP2K3 MYD88 NDEL1 NUP42 PLXND1 PRKCG PRKCQ PSMD5 PTDSS1 RASGRP1 RFC5 RGR RNMT RPL15 RPL27A RPS21 RPS23 RPS4Y1 RPSA RXFP2 SAA1 SEC13 SEC24C SLC1A3 SLC3A1 SRP19 SRRM1 STAG2 UBA52 UGT1A9 ZNF157
Column: pone.0123047.s007.xlsx-Table_S6_C2_CPREACTOME_trt_5_--Unnamed_175

Genes (42): CRTAM F2 G0S2 GAN GHSR GNG13 GSPT2 H2AC20 HBD KCNJ11 LHB LIMK1 MAP2K4 NCAM1 NEDD1 OGN PRKCI PRKCQ PROK1 PSMD6 PTDSS2 RASGRP2 RGS1 RPA1 RPL28 RPS23 RPS24 RPS27A RPS5 RXFP3 SEC23A SEC24D SLC1A6 SLC3A2 SMG1 SRP54 SRSF1 TAC1 TAOK1 UBA6 WWTR1 ZNF160
Column: pone.0123047.s007.xlsx-Table_S6_C2_CPREACTOME_trt_5_--Unnamed_176

Genes (43): CSF2 F2R GAL3ST1 GIP GNG2 GRAP2 H2BC21 HBE1 HSCB KCNJ12 LHCGR LIMK2 MAP2K6 MCOLN1 NEDD4 NEK2 OMD PRNP PROKR1 PSEN1 PSMD7 PTEN RGS11 RHOA RPA2 RPL17 RPL29 RPS24 RPS25 RPS6 RXFP4 SEC24B SEC31A SLC1A7 SLC40A1 SMG5 SRP68 SRSF11 TAC3 UBA52 UBA7 YAP1 ZKSCAN7
Column: pone.0123047.s007.xlsx-Table_S6_C2_CPREACTOME_trt_5_--Unnamed_177

Genes (41): CSF2RA F2RL1 GALC GIPR GNG3 GRB2 H4C14 HBG2 HSPA9 KCNJ14 MAP2K7 MIP NFKB2 NINL PC PROKR2 PSEN2 PSMD8 PSPN RGS12 RHOB RPA3 RPL3 RPS25 RPS26 RPS7 SAA1 SACM1L SEC24C SEH1L SEMA6D SLC22A2 SLC41A1 SMG6 SRP72 SRSF2 TACR1 UBA52 UBE2A XPO1 ZNF169
Column: pone.0123047.s007.xlsx-Table_S6_C2_CPREACTOME_trt_5_--Unnamed_178

Genes (39): CSF2RB F2RL2 GBA1 GLP1R GNG4 GSK3A H4C15 HDAC1 HSPD1 KCNJ15 MAP3K1 MYO5B NOD1 NSL1 PCK1 PSENEN PSMD9 PTAFR PTK2 RGS18 RHOG RPA4 RPL30 RPS26 RPS8 SEC24D SGMS1 SKP1 SLC32A1 SLC41A2 SMG7 SRP9 SRSF3 SST ST3GAL1 TACR2 UBE2B ZNF17 ZW10
Column: pone.0123047.s007.xlsx-Table_S6_C2_CPREACTOME_trt_5_--Unnamed_179

Genes (37): CSH1 F2RL3 GBA2 GLP2R GNG5 H2BC26 HCST HDAC2 IDH3G KCNJ16 MAP3K7 NOD2 NUDC NUP107 PCK2 PSME1 PTEN PTGER1 PTPRC RGS19 RPL18 RPL31 RPS27 SCG3 SEC31A SGMS2 SLC25A4 SLC38A1 SLC43A1 SMG8 SRSF4 SSTR1 ST3GAL2 TACR3 UBE2C ZNF175 ZWILCH
Column: pone.0123047.s007.xlsx-Table_S6_C2_CPREACTOME_trt_5_--Unnamed_180

Genes (37): CSK FFAR1 GBA3 GNA11 GNG7 H3-4 HECTD3 HGF KCNJ2 KIF13A MAPK1 NRAS NUF2 NUP133 PFKFB1 PSME2 PTGFR RAC1 RGS20 RPL18A RPS27A RPS9 SEC61A1 SELP SGPL1 SLC25A5 SLC38A2 SLC43A2 SMG9 SRPRA SRSF5 SSTR2 ST3GAL3 TBXA2R UBE2D1 ZNF18 ZWINT
Column: pone.0123047.s007.xlsx-Table_S6_C2_CPREACTOME_trt_5_--Unnamed_181

Genes (36): CTLA4 FFAR2 GC GNA12 GNG8 H3C1 H4C16 HERC2 KCNJ3 KIFC3 MAPK10 NUMA1 NUP107 NUP153 PFKFB2 PSME4 QRFP RAC2 RAF1 RGS21 RPL19 RPSA SEC61A2 SERPINA1 SGPP1 SLC25A6 SLC44A1 SLC5A7 SRPRB SRSF6 SSTR3 ST6GAL1 TRH UBA52 UBE2D2 ZNF180
Column: pone.0123047.s007.xlsx-Table_S6_C2_CPREACTOME_trt_5_--Unnamed_182

Genes (36): CTSA FFAR3 GGPS1 GNA13 GNGT1 H3C2 HJURP HLA-A KCNJ4 LDHD MAPK11 NUP107 NUP133 NUP155 PFKFB3 PSMF1 QRFPR RAF1 RALA RGS4 RPL32 SEC13 SEC61B SERPINE1 SGPP2 SLC44A2 SLC6A1 SRSF7 SSR1 SSRP1 SSTR4 ST6GALNAC2 TRHR UBE2D3 UPF2 ZNF184
Column: pone.0123047.s007.xlsx-Table_S6_C2_CPREACTOME_trt_5_--Unnamed_183

Paper: PMC4386824 (part 15 of 41)
